Paper: PMC12575911 (part 1 of 2)
Source: Rummagene, which extracts columns of genes from supplementary tables. Genes are given as human symbols even where the study used another organism, and not in the table's order.

Column: 43556_2025_329_MOESM2_ESM.xlsx-SD1_CHIPSEQ_Genes-Gene_Name
Genes (1987): AATF ABCF1 ABHD16B ABHD17A ABL2 ABLIM2 ABR ABRACL ACAD9 ACADVL ACAP1 ACAP2 ACER1 ACOT11 ACOT7 ACOX1 ACSF3 ACTMAP ACTN1 ACTN3 ADAM33 ADAMTSL4 ADAR ADAT3 ADCK1 ADCK5 ADCY9 ADGRA2 ADK ADNP ADNP2 ADPRH ADSS1 AFF4 AGA AGAP2 AGAP3 AGFG2 AGPAT3 AGRP AGTRAP AHCY AHCYL2 AHRR AIDA AK6 AKAP10 AKAP11 AKAP6 AKNA AKR1A1 AKR7A2 AKT1S1 ALDH1L2 ALDH6A1 ALKBH2 ALKBH4 ALKBH7 ALOX12 ALYREF AMDHD2 AMHR2 AMZ1 AMZ2 ANAPC11 ANAPC13 ANAPC15 ANG ANKAR ANKHD1 ANKHD1-EIF4EBP3 ANKRD11 ANKRD12 ANKRD13D ANKRD17 ANKRD33 AOPEP AP1S1 AP2S1 AP3M2 AP4M1 AP5S1 AP5Z1 APBB3 APEX1 APOBEC3G APOBR APOLD1 APOM APP APRT ARAP1 ARFGEF2 ARFGEF3 ARHGAP12 ARHGAP23 ARHGAP24 ARHGAP39 ARHGDIA ARHGEF18 ARHGEF25 ARID3B ARL2 ARL5B ARL8B ARMC6 ARMCX4 ARMCX5-GPRASP2 ARPC5 ARRB1 ARTN ASAH1 ASB6 ASF1B ASPH ASPSCR1 ATAT1 ATF3 ATF4 ATF5 ATG3 ATG7 ATL3 ATM ATP13A3 ATP5F1D ATP5IF1 ATP6V0B ATP6V0C ATP6V0D1 ATP6V0E1 ATP6V1A ATP6V1C1 ATP6V1E1 ATP6V1G1 ATP6V1H ATP9A ATPAF2 ATRNL1 ATXN1 ATXN2L ATXN7L1 AUTS2 AVL9 AXIN2 AXL B2M B3GNT9 B4GALT2 B9D1 BAALC BABAM2 BACC1 BAG6 BAHCC1 BAIAP2 BAIAP2L1 BAX BBC3 BBOF1 BCAS3 BCAT1 BCL2 BCL2L1 BCL2L13 BCL2L2 BCL2L2-PABPN1 BCL6 BCL7C BCL9L BDH1 BDP1 BEST1 BEST4 BFAR BHLHE23 BHLHE40 BHLHE41 BICDL1 BICDL2 BLNK BLOC1S1 BLOC1S3 BLOC1S6 BLVRB BMF BMPR1A BOD1 BOD1L1 BPTF BRD4 BRI3 BRICD5 BRME1 BROX BRWD1 BSCL2 BTF3 BTK C10orf95 C16orf89 C16orf90 C16orf96 C19orf38 C19orf47 C1QTNF9B C1orf174 C1orf21 C1orf35 C1orf54 C20orf96 C22orf39 C2CD2L C2CD4A C2orf42 C5orf34 C6orf47 C6orf52 C8orf82 C9orf50 CA11 CAB39 CABP4 CACHD1 CACNA1C CACNA1G CACNA1S CACNB1 CACNG2 CACUL1 CACYBP CALD1 CALR CAMK2D CAMKK1 CAMKMT CAMLG CANX CAPN2 CAPN9 CASKIN1 CASP9 CATSPERD CATSPERH CATSPERZ CBFA2T2 CBFA2T3 CC2D1B CCAR1 CCDC106 CCDC116 CCDC124 CCDC126 CCDC149 CCDC25 CCDC32 CCDC38 CCDC43 CCDC47 CCDC62 CCDC86 CCDC9 CCDC91 CCER2 CCNE2 CCNG2 CCP110 CCT6B CD164 CD2BP2 CD300LB CD63 CD68 CDC25B CDC42EP2 CDC50A CDCA4 CDH10 CDH16 CDHR2 CDHR3 CDHR4 CDIP1 CDK18 CDK20 CDK4 CDKAL1 CDKL2 CDKL3 CDKN1B CDKN2C CDT1 CEBPB CEMP1 CENPB CENPL CENPN CENPP CEP162 CEP63 CEP68 CEP95 CERS4 CFAP300 CFAP43 CFAP52 CFAP77 CFAP97D1 CHCHD3 CHD7 CHD8 CHD9 CHM CHMP4A CHMP5 CHN2 CHRNA3 CHRNB2 CHRNB4 CHST3 CIART CIMAP1C CIMAP1D CIMAP3 CIRBP CISD2 CIZ1 CKS2 CLBA1 CLCF1 CLCN6 CLCN7 CLDN14 CLDN6 CLDN9 CLIP1 CLK2 CLMB CLN3 CLN6 CLPP CLTA CLTC CMC2 CMTR2 CNIH3 CNNM2 CNOT9 CNPPD1 CNRIP1 CNST CNTNAP2 COA6 COA7 COG7 COL16A1 COL27A1 COL5A1 COLEC11 COMMD10 COMMD5 COMMD8 COPE COPS3 COPS6 COPZ1 COQ4 COQ7 COX7A2 COX7A2L COXFA4L2 CPA1 CPA5 CPEB1 CPEB4 CPNE2 CPNE9 CPQ CPSF2 CPT1A CRACD CRAMP1 CREB3L4 CREBRF CREBZF CRTC2 CRY1 CSDE1 CSF3R CSRNP2 CSTB CTDNEP1 CTDP1 CTDSPL CTNS CTSA CTSF CTU2 CUEDC1 CUL3 CUL4B CUL5 CUTA CUX1 CUX2 CYBC1 CYP20A1 CYP27B1 CYREN CYSTM1 D2HGDH DACT3 DAGLA DALRD3 DAPK1 DARS2 DAZAP1 DAZAP2 DBN1 DBP DCAF1 DCAF11 DCAF13 DCHS1 DCK DCLRE1C DCN DCP1A DCP1B DCTN2 DCTN4 DDHD1 DDIAS DDIT3 DDX19A DDX39A DDX42 DDX43 DDX49 DDX5 DDX52 DDX54 DENND2A DENND2B DENND6A DEPDC1 DESI2 DFFA DGAT2 DHDDS DHDH DHPS DHX35 DHX37 DHX40 DIDO1 DIP2B DIP2C DIPK2A DLG2 DLX2 DMPK DNAAF19 DNAAF2 DNAAF9 DNAH2 DNAJB1 DNAJB14 DNAJB6 DNAJB7 DNAJC13 DNAJC16 DNAJC2 DNAJC3 DNAJC4 DNAJC8 DNALI1 DNM2 DNPEP DOCK3 DOK7 DOLK DOP1A DPH2 DPH7 DPM1 DPP3 DPP7 DPP9 DPY19L3 DRC10 DRC3 DROSHA DTX3 DUS3L DUSP1 DUSP3 DVL2 DVL3 DYNLT1 DYRK1A DYRK1B DYRK3 E2F6 EAPP ECHDC2 EDEM1 EEF2 EEF2K EFHB EFNA3 EFTUD2 EGLN2 EHMT1 EI24 EIF1 EIF2B5 EIF2S2 EIF3A EIF3B EIF3D EIF3K EIF4A1 EIF4A2 EIF4A3 EIF4G1 EIF5 EIF5A2 EIPR1 ELAVL3 ELK3 ELK4 ELL ELMO2 ELN ELP5 EMC2 EME1 EMID1 EN2 ENGASE ENKUR ENOPH1 ENPP7 ENTREP3 EP300 EPAS1 EPC1 EPG5 EPM2A EPN3 ERBB2 ERBIN ERCC1 ERP29 ESF1 ESRRA ESYT1 ETF1 ETS2 EWSR1 EXOC3 EXOSC4 EYA2 EYS FAAP100 FAF1 FAHD1 FAM111A FAM167A FAM171A2 FAM174C FAM177B FAM229A FAM76A FANCC FARSA FASTK FBF1 FBL FBLN1 FBRS FBXL14 FBXL8 FBXO10 FBXO24 FBXO31 FBXW9 FCGRT FCHSD2 FCMR FCN2 FCSK FDX2 FECH FGF2 FHL3 FIZ1 FKBP2 FKBP4 FLCN FLOT1 FLT3LG FLYWCH1 FMC1-LUC7L2 FMR1 FN3K FNIP1 FOS FOXD1 FOXD3 FOXK1 FOXO1 FOXO3 FOXO6 FOXRED2 FRMD8 FSCN1 FSD2 FSTL3 FTCD FTH1 FTL FUT6 G3BP2 G6PC3 GABARAP GABARAPL1 GADD45GIP1 GAL3ST4 GALE GALK2 GALNS GALNT11 GAMT GAP43 GAS2L2 GAS2L3 GATAD1 GATAD2A GBA1 GCFC2 GCLC GEM GEMIN7 GET3 GET4 GFAP GFI1B GFOD1 GGA2 GGCX GIGYF1 GIGYF2 GIPC1 GJC2 GLA GLB1 GLIS1 GLMP GLS2 GLT8D2 GLUD1 GLYR1 GM2A GMFB GMNN GNA12 GNA13 GNB2 GNPDA2 GNS GOLGA2 GOLGA4 GPAA1 GPANK1 GPC2 GPIHBP1 GPR17 GPR19 GPR20 GPR4 GPR84 GPRASP1 GRB7 GRHL1 GRK2 GRN GSE1 GSN GTF2A1 GTF2H1 GTPBP1 GTPBP2 GUF1 GYPC GYS1 GZF1 H2AC12 H2AC20 H2AC21 H2AZ1 H2BC12 H2BC21 H3-3B H4C9 HACL2 HAGH HAND1 HAPSTR1 HBP1 HCFC1R1 HCFC2 HCK HCN3 HDAC4 HDAC5 HDGFL2 HEMGN HES1 HES4 HEXA HEXB HIBADH HIC1 HINFP HIP1 HIP1R HIPK2 HMGA1 HMGA2 HMGCL HMGN2 HMGXB3 HMOX1 HNRNPA3 HNRNPD HNRNPDL HNRNPF HNRNPH2 HNRNPK HNRNPUL1 HOOK2 HOXA2 HOXA3 HOXA5 HOXA6 HOXA7 HOXB9 HOXC13 HP1BP3 HPS1 HPS3 HPS4 HPS5 HPSE2 HS1BP3 HSBP1L1 HSD11B1L HSD17B14 HSP90B1 HSPA12A HSPA4 HSPA9 HSPBAP1 HSPG2 HTATIP2 HYDIN IBA57 ICA1 IDH3B IDI1 IFI35 IFRD1 IFT140 IFT38 IGDCC3 IGF1 IGF2BP2 IGF2R IGH IGL IGSF5 IHO1 IKBKB IL24 IL27 IL4I1 ILF2 ILF3 ILK ING5 INSIG1 INSR IP6K1 IPO13 IQCK IRF2BP2 IRS1 IRS2 ISCA2 ISYNA1 ITFG2 ITGA7 ITGA9 ITPKB ITPKC JAZF1 JMJD6 JOSD1 JPH3 JTB JUNB JUP KANK3 KANSL1 KASH5 KAT5 KAT6A KATNIP KAZALD1 KAZN KCNB1 KCNC3 KCNE4 KCNH8 KCNIP2 KCNJ8 KCNK4 KCNMB2 KCNQ2 KCTD5 KDM2B KDM4B KDM4C KDM6B KHDC4 KHDRBS1 KHDRBS3 KHSRP KIAA0513 KICS2 KIF17 KIF22 KIF26B KIF2C KIF5A KIFC1 KIFC2 KIFC3 KLF16 KLF6 KLF9 KLHDC3 KLHL12 KLHL21 KLHL22 KLHL24 KLHL36 KLHL38 KLHL6 KMT2E KPNA3 KPNA4 KSR1 KXD1 LACTB2 LAG3 LAGE3 LAMP1 LAMP2 LAMTOR1 LAMTOR4 LAP3 LARP1 LASP1 LAT LATS2 LBH LBHD1 LBX2 LCORL LCP2 LDAH LDB3 LDLRAD3 LETMD1 LGALS8 LGALS9 LGI2 LGSN LHFPL6 LHX1 LIG1 LIG3 LIMK2 LIMS2 LIN28A LIN52 LIN54 LMNB2 LMTK1 LMX1B LNX2 LOC102724183 LOC105374355 LONP1 LPIN2 LPXN LRCH4 LRFN2 LRP5 LRPPRC LRR1 LRRC1 LRRC14 LRRC24 LRRC41 LRRC58 LRRC59 LRRC75A LRRK1 LRRN4CL LRTOMT LRWD1 LSAMP LSM12 LSM14B LSM5 LTAP1 LTBP2 LTBR LUC7L2 LURAP1L LZTR1 LZTS2 M6PR MACF1 MAD2L1BP MAEA MAFG MAFK MAGI1 MAGI2 MAN1B1 MANF MAP1LC3B MAP1S MAP3K12 MAP3K20 MAP4K1 MAP7D1 MAPK1 MAPK7 MAPRE2 MARCHF3 MARCHF9 MARF1 MAST1 MAT1A MAT2A MATN2 MAU2 MAZ MBD3L1 MBD6 MBP MBTD1 MCCC1 MCCC2 MCF2L2 MCM2 MCM7 MCOLN1 MCOLN3 MCRIP1 MCTP1 MCUR1 MDC1 MDH1 MDP1 MEA1 MED26 MED28 MED29 MEF2D MEFV MEGF6 MEIG1 MEIKIN MEIOB MEIOSIN MEPCE METTL23 MFAP4 MFSD1 MFSD11 MGA MGAT2 MGMT MIA3 MICOS10-NBL1 MICOS13 MICU1 MIDEAS MIDN MIEF1 MIEN1 MIPEP MIS18BP1 MITD1 MKLN1 MLST8 MMS19 MNT MOB1B MOK MON2 MPRIP MPV17L2 MPZ MPZL1 MRM2 MRNIP MRPL27 MRPL30 MRPL36 MRPL38 MRPL41 MRPL45 MRPL46 MRPL55 MRPS11 MRPS15 MRPS18B MRPS2 MRRF MSL1 MSL3B MTCH1 MTCH2 MTDH MTERF2 MTERF3 MTHFR MTMR14 MTX1 MXD3 MYADM MYCBP MYL6 MYL6B MYLK MYO16 NAA50 NAB2 NAGA NAGLU NAGPA NAMPT NANOS3 NANP NAPA NARF NAT16 NAV2 NAV3 NBL1 NCAM2 NCBP1 NCKAP1 NCOA6 NCR3LG1 NDE1 NDUFA6 NDUFA7 NDUFAF5 NDUFAF6 NDUFB1 NDUFB6 NDUFS6 NDUFV2 NEDD8 NEDD8-MDP1 NEK6 NEMP1 NEU1 NEURL2 NEURL4 NFATC2IP NFIA NFKBIA NFKBIB NFX1 NHERF2 NHLRC1 NIBAN1 NIPBL NME1 NME1-NME2 NMNAT2 NOAZFP NOB1 NOL8 NOP10 NOP56 NOTO NPAT NPC1 NPC2 NPIPB15 NPLOC4 NPM1 NPR1 NPTN NPY1R NR1D1 NR1D2 NR1H4 NR2F6 NR3C2 NR4A1 NR4A3 NR6A1 NRAS NRBF2 NRF1 NRL NRTN NSMCE2 NSUN6 NT5C1A NTAQ1 NTHL1 NTM NTMT1 NTPCR NUAK2 NUCB2 NUDCD3 NUDT1 NUDT19 NUP133 NUP188 NUP50 NUP62 NUPR1 NUTM1 NWD1 NXN NXPH4 NXT1 OAT OCEL1 OLFML1 OLFML2A OPA3 ORAI2 ORC1 ORMDL1 OSBPL8 OSER1 OSGEP OSGEPL1 OSTM1 OTUD3 P2RX1 P3H4 P4HB P4HTM PABPC1L PABPN1 PABPN1L PACS1 PAICS PAK1IP1 PARN PARP6 PARVB PATL1 PATL2 PAXBP1 PBXIP1 PCBP1 PCBP3 PCDHB1 PCED1A PCGF1 PCYOX1 PDCD6 PDCD6IP PDCL3 PDE4C PDE4D PDE8B PDP1 PDP2 PDPK1 PDPR PDZD7 PDZRN3 PELI3 PEPD PER1 PET117 PEX14 PFKFB2 PFKM PGM2L1 PGP PGPEP1 PHAF1 PHB1 PHC1 PHC3 PHETA2 PHF1 PHF23 PHF3 PHTF2 PHYH PHYHD1 PIAS4 PICALM PIERCE1 PIEZO1 PIK3CG PIK3IP1 PINX1 PIP4K2C PIP4P1 PKD1L2 PKM PKN2 PLA1A PLA2G1B PLA2G4C PLBD2 PLCE1 PLCG1 PLD3 PLD6 PLEC PLEK PLEKHA4 PLEKHG2 PLEKHM2 PLOD1 PLSCR1 PLTP PLXNA3 PMVK PNKP PNMA8A PNP PNPLA7 POFUT2 POGLUT1 POLA2 POLG2 POLH POLR1A POLR1B POLR1D POLR2A POLR2G POLR2J POLR3C POR PPARGC1A PPARGC1B PPAT PPFIA3 PPFIA4 PPFIBP1 PPFIBP2 PPHLN1 PPIL6 PPM1H PPP1CA PPP1R10 PPP1R12B PPP1R12C PPP1R14B PPP1R15A PPP1R27 PPP1R35 PPP1R37 PPP1R3B PPP1R3E PPP1R9A PPP2R2C PPP2R3C PPP2R5C PPP2R5D PPP3R1 PPP4R3B PPT1 PPY PRCP PRDM10 PRDM11 PRDX5 PRELID1 PREPL PRICKLE3 PRKAG2 PRKAR2B PRKCE PRKCZ PRKN PRMT3 PRODH PRORP PRPF3 PRR13 PRR14 PRR22 PRR3 PRR7 PRRC2C PRRT2 PRSS22 PRSS57 PRXL2A PRXL2C PSAP PSMA5 PSMC2 PSMD2 PSME3IP1 PSMG1 PTBP1 PTCH1 PTDSS1 PTDSS2 PTGDR2 PTK7 PTMS PTOV1 PTP4A1 PTP4A3 PTPN20 PTPN23 PTPRN2 PTRH2 PUM2 PXYLP1 PYCR1 QKI QRICH2 RAB11FIP3 RAB19 RAB24 RAB29 RAB35 RAB3A RAB3GAP2 RAB3IL1 RAB4B RAB5A RAB7A RABEP1 RABGAP1L RACK1 RAD17 RAD23A RAD51B RAD9A RALA RALGPS1 RANBP10 RAPGEF6 RARA RASL10B RASSF3 RAVER1 RBBP4 RBKS RBM14 RBM14-RBM4 RBM15B RBM18 RBM19 RBM34 RBMS1 RCCD1 RCHY1 RCN3 RCSD1 RDH5 RDX RECK RECQL4 REP15 RETREG1 RETREG2 REV1 REXO1 RFC4 RGL1 RGS20 RGS5 RHBDD3 RIMOC1 RINL RIPOR3 RIT1 RITA1 RLF RMC1 RMI1 RNASE4 RNASEH2C RNASEK RND2 RNF114 RNF115 RNF130 RNF150 RNF166 RNF185 RNF187 RNF220 RNF44 RNFT2 RPL13A RPL19 RPL22L1 RPL23 RPL27 RPL36 RPL36A-HNRNPH2 RPL36AL RPN1 RPP25 RPP30 RPRD1B RPS11 RPS15 RPS19BP1 RPS20 RPS28 RPS6KA1 RPS6KA2 RPS8 RPS9 RPUSD2 RPUSD4 RRAGB RRAGC RRP36 RSPO2 RSPRY1 RTBDN RTN3 RUNDC1 RUNX1T1 RUVBL1 SACK1D SAE1 SAP25 SAT2 SAXO5 SBNO1 SBNO2 SCAMP2 SCAMP3 SCAMP4 SCARB2 SCARF2 SCD SCLY SCMH1 SCNN1A SDHA SDHC SEC11A SEC14L1 SEC23IP SEC24A SECISBP2 SENP3 SEPHS2 SEPTIN9 SERPINF1 SERTAD3 SFR1 SGMS1 SGO1 SH2B3 SH2D5 SH3BP4 SHANK2 SHBG SHC2 SHLD2 SHMT2 SHPK SIGLEC1 SIGLEC15 SIL1 SIPA1L3 SIRAL1 SIRT1 SIRT2 SIRT4 SIRT7 SIVA1 SIX5 SKAP1 SKAP2 SLC10A3 SLC12A6 SLC12A7 SLC12A9 SLC17A5 SLC19A2 SLC22A5 SLC23A3 SLC25A13 SLC25A16 SLC25A21 SLC25A32 SLC25A36 SLC25A41 SLC25A46 SLC25A51 SLC26A5 SLC27A4 SLC31A2 SLC33A1 SLC35A4 SLC35A5 SLC35F6 SLC35G6 SLC35H1 SLC36A1 SLC37A3 SLC38A1 SLC38A2 SLC38A7 SLC39A1 SLC3A2 SLC44A2 SLC44A3 SLC44A4 SLC49A4 SLC4A2 SLC60A1 SLC61A1 SLC66A1 SLC68A1 SLC9A3 SLCO4A1 SLIT2 SLMAP SLX4IP SMAGP SMARCC2 SMCO1 SMCR8 SMDT1 SMG6 SMIM17 SMIM29 SMIM30 SMIM7 SMOC2 SMS SMYD4 SMYD5 SNAI1 SNAPIN SNIP1 SNRPA SNRPC SNRPE SNRPF SNX12 SNX13 SNX3 SNX30 SNX5 SNX8 SNX9 SOCS2 SOX12 SP100 SPARCL1 SPART SPATA20 SPATA25 SPATA31H1 SPG11 SPG7 SPHK2 SPIDR SPMIP5 SPNS1 SPOCD1 SPON2 SPPL3 SPRED2 SPRING1 SPRY4 SPRYD4 SPTBN4 SQSTM1 SRA1 SREK1 SRRD SRRM1 SRRT SRSF2 SRSF3 SS18L1 SSBP4 SSPN SSR3 ST13 ST3GAL1 ST3GAL2 STAC3 STAG1 STAG3 STARD10 STAT1 STAT4 STAT6 STIP1 STK3 STK32C STK36 STK4 STMN1 STT3A STT3B STX3 STX4 STX5 STX6 STX8 SUB1 SUGCT SUGP2 SULF1 SUMF1 SUN1 SUPT16H SUPV3L1 SVOP SWI5 SYNE1 SYNGAP1 SYNGR3 SYNM SYNRG SYP SYTL3 TADA1 TAF10 TAF4B TAF6 TAF6L TAF9 TAMALIN TARBP2 TAT TBC1D10B TBC1D13 TBC1D15 TBC1D17 TBC1D24 TBC1D5 TBC1D9B TBCA TBCD TBCEL TBXAS1 TCEA3 TCF7L1 TCOF1 TDG TDRD12 TDRP TECR TEN1 TEX10 TEX2 TFIP11 TGFBRAP1 TGS1 THADA THAP6 THAP7 THAP8 THBS3 THNSL1 THOC6 THRA THRAP3 THUMPD2 TIA1 TIGD6 TIMM13 TIMM22 TIMM8A TLE2 TLE6 TM9SF4 TMC6 TMC7 TMC8 TMED1 TMED10 TMEM116 TMEM126A TMEM126B TMEM131 TMEM132C TMEM134 TMEM140 TMEM17 TMEM183A TMEM184A TMEM232 TMEM250 TMEM253 TMEM267 TMEM268 TMEM39A TMEM51 TMEM60 TMEM68 TMEM79 TMEM98 TMPPE TMPRSS9 TMUB1 TNFRSF12A TNFSF9 TNK2 TNPO2 TNRC6B TNS1 TOB1 TOM1 TOM1L2 TOMM20 TOMM34 TOP3A TOPORS TOR3A TP53INP2 TPCN1 TPD52L2 TPMT TPP1 TPRA1 TPRG1L TRADD TRAPPC12 TRAPPC14 TRAPPC2L TRAPPC3 TRAPPC6A TRAPPC8 TRB TRIB1 TRIB3 TRIM25 TRIM41 TRIM65 TRIM7 TRIO TRIP6 TRIR TRMO TRMT112 TRPC4AP TRPM4 TRPS1 TRPV2 TRUB2 TSC1 TSC2 TSC22D1 TSEN34 TSHZ2 TSLIG1 TSLIG2 TSPAN31 TSPAN5 TSPEAR TSSK4 TSTD2 TTC19 TTC31 TTL TTLL4 TUBB TULP2 TXLNB TXNL4A TZMP1 U2AF2 U2SURP UBA52 UBA6 UBALD2 UBAP2 UBAP2L UBC UBE2B UBE2D3 UBE2L3 UBE2Q1 UBE2T UBE3B UBE3D UBE4B UBL4A UBN1 UBR5 UBTD1 UBXN1 UCP2 UFD1 UGGT1 UIMC1 ULK3 UNC13D UNC45A UNG UNK UQCC2 UQCC3 UQCC6 UQCRH URM1 USE1 USP2 USP22 USP27X USP30 USP32 USP36 USP37 USP9X UTP11 UTP18 UVRAG VAC14 VAMP2 VAT1 VEGFB VEGFD VGF VHLL VILL VMP1 VPS11 VPS13C VPS16 VPS26A VPS26C VPS33A VPS35 VPS35L VPS37C VPS41 VPS4B VPS51 VPS53 VPS8 WASHC2C WASHC4 WASHC5 WBP1L WBP2 WDPCP WDR13 WDR19 WDR26 WDR37 WDR4 WDR41 WDR6 WDR62 WDR72 WDR74 WDR81 WDR83 WFDC3 WHAMM WHRN WIZ WLS WNT5B WRAP73 WSB1 WWOX WWP2 XKR9 XPNPEP3 XRCC3 XXYLT1 XYLB YDJC YOD1 YPEL1 YTHDF1 YWHAE YWHAQ ZBED6 ZBTB10 ZBTB35 ZBTB37 ZBTB38 ZBTB4 ZBTB40 ZC3H11A ZC3H18 ZC3H4 ZCCHC14 ZCCHC24 ZCCHC3 ZCRB1 ZCWPW1 ZFAND3 ZFAND6 ZFP36 ZFP36L2 ZFP91 ZFPL1 ZFTRAF1 ZFYVE21 ZFYVE26 ZGLP1 ZKSCAN1 ZMPSTE24 ZMYM5 ZMYM6 ZNF106 ZNF184 ZNF200 ZNF219 ZNF248 ZNF263 ZNF292 ZNF317 ZNF318 ZNF322 ZNF354B ZNF358 ZNF367 ZNF385A ZNF48 ZNF503 ZNF507 ZNF512 ZNF524 ZNF541 ZNF558 ZNF57 ZNF581 ZNF598 ZNF653 ZNF667 ZNF669 ZNF696 ZNF697 ZNF7 ZNF706 ZNF74 ZNF77 ZNF771 ZNF774 ZNF778 ZNF785 ZNF84 ZNF865 ZNFX1 ZSCAN21 ZSWIM1 ZZZ3

Column: 43556_2025_329_MOESM2_ESM.xlsx-SD2_MITF_CoBindingGenes-Gene
Genes (1720): AATF ABCF1 ABHD17A ABL2 ABLIM2 ABR ABRACL ACAD9 ACADVL ACAP1 ACAP2 ACOT11 ACOT7 ACOX1 ACSF3 ACTN1 ADAR ADAT3 ADCK1 ADCK5 ADCY9 ADGRA2 ADK ADNP ADNP2 AFF4 AGA AGAP2 AGAP3 AGFG2 AGPAT3 AGRP AGTRAP AHCY AHCYL2 AHRR AIDA AK6 AKAP10 AKAP11 AKAP6 AKNA AKR1A1 AKR7A2 AKT1S1 ALDH1L2 ALDH6A1 ALKBH2 ALKBH4 ALKBH7 ALYREF AMDHD2 AMZ1 AMZ2 ANAPC11 ANAPC13 ANAPC15 ANG ANKAR ANKHD1 ANKHD1-EIF4EBP3 ANKRD11 ANKRD12 ANKRD13D ANKRD17 AP1S1 AP2S1 AP3M2 AP4M1 AP5S1 AP5Z1 APBB3 APEX1 APOBEC3G APOLD1 APOM APP APRT ARAP1 ARFGEF2 ARFGEF3 ARHGAP23 ARHGAP24 ARHGAP39 ARHGDIA ARHGEF18 ARHGEF25 ARID3B ARL2 ARL5B ARL8B ARMC6 ARMCX4 ARMCX5-GPRASP2 ARPC5 ARRB1 ASAH1 ASB6 ASF1B ASPH ASPSCR1 ATAT1 ATF3 ATF4 ATF5 ATG3 ATG7 ATL3 ATM ATP13A3 ATP6V0B ATP6V0C ATP6V0D1 ATP6V0E1 ATP6V1A ATP6V1C1 ATP6V1E1 ATP6V1G1 ATP6V1H ATP9A ATPAF2 ATRNL1 ATXN1 ATXN2L ATXN7L1 AUTS2 AVL9 AXIN2 B2M B3GNT9 B4GALT2 B9D1 BACC1 BAG6 BAHCC1 BAIAP2 BAIAP2L1 BAX BBC3 BCAS3 BCAT1 BCL2 BCL2L1 BCL2L13 BCL2L2 BCL2L2-PABPN1 BCL6 BCL7C BCL9L BDH1 BDP1 BEST1 BEST4 BFAR BHLHE23 BHLHE40 BLNK BLOC1S1 BLOC1S3 BLOC1S6 BLVRB BMF BMPR1A BOD1 BOD1L1 BPTF BRD4 BRI3 BROX BRWD1 BSCL2 BTF3 BTK C10orf95 C16orf89 C16orf96 C19orf38 C19orf47 C1QTNF9B C1orf174 C1orf21 C1orf35 C1orf54 C20orf96 C22orf39 C2CD2L C2orf42 C5orf34 C6orf47 C6orf52 C8orf82 C9orf50 CA11 CAB39 CACHD1 CACNA1C CACNA1G CACNA1S CACNB1 CACUL1 CACYBP CALD1 CALR CAMK2D CAMKK1 CAMKMT CAMLG CANX CAPN2 CAPN9 CASP9 CATSPERD CBFA2T2 CBFA2T3 CC2D1B CCAR1 CCDC106 CCDC124 CCDC126 CCDC149 CCDC25 CCDC38 CCDC43 CCDC47 CCDC86 CCDC9 CCDC91 CCNE2 CCNG2 CCP110 CCT6B CD164 CD2BP2 CD63 CD68 CDC25B CDC42EP2 CDC50A CDCA4 CDH10 CDHR2 CDHR3 CDIP1 CDK18 CDK20 CDK4 CDKAL1 CDKL2 CDKL3 CDKN1B CDKN2C CDT1 CEBPB CENPB CENPL CENPN CENPP CEP162 CEP63 CEP68 CEP95 CERS4 CFAP43 CHCHD3 CHD8 CHD9 CHM CHMP4A CHMP5 CHN2 CHRNB2 CHST3 CIART CIRBP CISD2 CIZ1 CKS2 CLCF1 CLCN6 CLCN7 CLDN14 CLIP1 CLK2 CLMB CLN3 CLN6 CLPP CLTA CLTC CMC2 CMTR2 CNIH3 CNNM2 CNPPD1 CNRIP1 CNST CNTNAP2 COA6 COA7 COG7 COL16A1 COL27A1 COL5A1 COLEC11 COMMD10 COMMD5 COMMD8 COPE COPS3 COPS6 COPZ1 COQ4 COQ7 COX7A2 COX7A2L COXFA4L2 CPA1 CPA5 CPEB1 CPEB4 CPNE2 CPNE9 CPQ CPSF2 CPT1A CREB3L4 CREBRF CREBZF CRTC2 CRY1 CSDE1 CSRNP2 CSTB CTDNEP1 CTDP1 CTDSPL CTNS CTSA CTSF CTU2 CUEDC1 CUL3 CUL4B CUL5 CUTA CUX1 CUX2 CYP20A1 CYSTM1 D2HGDH DACT3 DAGLA DALRD3 DAPK1 DARS2 DAZAP1 DAZAP2 DBN1 DBP DCAF11 DCAF13 DCHS1 DCK DCLRE1C DCN DCP1A DCP1B DCTN2 DCTN4 DDHD1 DDIAS DDIT3 DDX19A DDX39A DDX42 DDX43 DDX49 DDX5 DDX52 DDX54 DENND2A DENND6A DEPDC1 DESI2 DFFA DGAT2 DHDDS DHDH DHPS DHX35 DHX37 DHX40 DIDO1 DIP2B DIP2C DLG2 DLX2 DMPK DNAAF19 DNAAF2 DNAH2 DNAJB1 DNAJB14 DNAJB6 DNAJC13 DNAJC16 DNAJC2 DNAJC3 DNAJC4 DNAJC8 DNM2 DNPEP DOCK3 DOLK DPH2 DPH7 DPM1 DPP3 DPP7 DPP9 DPY19L3 DRC10 DROSHA DTX3 DUS3L DUSP1 DUSP3 DVL2 DVL3 DYNLT1 DYRK1A DYRK1B DYRK3 E2F6 EAPP ECHDC2 EDEM1 EEF2 EEF2K EFHB EFNA3 EFTUD2 EGLN2 EHMT1 EI24 EIF1 EIF2B5 EIF2S2 EIF3A EIF3B EIF3D EIF3K EIF4A1 EIF4A2 EIF4A3 EIF4G1 EIF5 EIF5A2 ELK3 ELK4 ELL ELMO2 ELN ELP5 EMC2 EME1 EMID1 EN2 ENGASE ENKUR ENOPH1 EP300 EPAS1 EPC1 EPG5 EPM2A EPN3 ERBB2 ERCC1 ERP29 ESF1 ESRRA ESYT1 ETF1 ETS2 EWSR1 EXOC3 EXOSC4 EYA2 EYS FAF1 FAHD1 FAM111A FAM171A2 FAM76A FANCC FARSA FASTK FBF1 FBL FBRS FBXL14 FBXL8 FBXO10 FBXO24 FBXO31 FCGRT FCHSD2 FECH FGF2 FHL3 FIZ1 FKBP2 FKBP4 FLCN FLOT1 FLT3LG FLYWCH1 FMR1 FN3K FNIP1 FOS FOXD1 FOXD3 FOXK1 FOXO1 FOXO3 FOXRED2 FRMD8 FSCN1 FSTL3 FTH1 FTL G3BP2 G6PC3 GABARAP GABARAPL1 GADD45GIP1 GAL3ST4 GALE GALK2 GALNS GALNT11 GAMT GAP43 GAS2L3 GATAD1 GATAD2A GCFC2 GCLC GEM GEMIN7 GET4 GFI1B GFOD1 GGA2 GGCX GIGYF1 GIGYF2 GIPC1 GJC2 GLA GLB1 GLIS1 GLMP GLS2 GLT8D2 GLUD1 GLYR1 GM2A GMFB GMNN GNA12 GNA13 GNB2 GNPDA2 GNS GOLGA2 GOLGA4 GPAA1 GPANK1 GPC2 GPIHBP1 GPR17 GPR19 GPR20 GPR4 GRN GSE1 GSN GTF2A1 GTF2H1 GTPBP1 GTPBP2 GUF1 GYPC GYS1 GZF1 HACL2 HAGH HAND1 HBP1 HCFC1R1 HCFC2 HCK HCN3 HDAC4 HDAC5 HES1 HEXA HEXB HIBADH HIC1 HINFP HIP1 HIP1R HIPK2 HMGA1 HMGA2 HMGCL HMGN2 HMGXB3 HMOX1 HNRNPA3 HNRNPD HNRNPDL HNRNPF HNRNPH2 HNRNPK HNRNPUL1 HOOK2 HOXA2 HOXA3 HOXA5 HOXA6 HOXA7 HOXB9 HOXC13 HP1BP3 HPS1 HPS3 HPS4 HPS5 HPSE2 HS1BP3 HSD11B1L HSD17B14 HSP90B1 HSPA12A HSPA4 HSPA9 HSPBAP1 HSPG2 HYDIN IBA57 ICA1 IDH3B IDI1 IFI35 IFRD1 IFT140 IFT38 IGDCC3 IGF1 IGF2BP2 IGF2R IKBKB IL4I1 ILF2 ILF3 ILK ING5 INSIG1 INSR IP6K1 IPO13 IQCK IRF2BP2 IRS1 ISCA2 ISYNA1 ITFG2 ITGA7 ITGA9 ITPKB ITPKC JAZF1 JMJD6 JOSD1 JPH3 JTB JUNB JUP KANK3 KANSL1 KAT5 KAT6A KAZALD1 KAZN KCNB1 KCNC3 KCNE4 KCNIP2 KCNJ8 KCNMB2 KCNQ2 KCTD5 KDM2B KDM4B KDM4C KDM6B KHDRBS1 KHDRBS3 KHSRP KIAA0513 KIF17 KIF22 KIF26B KIF2C KIF5A KIFC1 KIFC2 KIFC3 KLF16 KLF6 KLF9 KLHDC3 KLHL12 KLHL21 KLHL22 KLHL24 KLHL36 KLHL38 KLHL6 KMT2E KPNA3 KPNA4 KSR1 KXD1 LACTB2 LAG3 LAGE3 LAMP1 LAMP2 LAMTOR1 LAMTOR4 LAP3 LARP1 LASP1 LATS2 LBH LBHD1 LBX2 LCORL LDAH LDLRAD3 LETMD1 LGALS8 LGALS9 LGI2 LIG1 LIG3 LIMK2 LIMS2 LIN52 LIN54 LMNB2 LMTK1 LMX1B LNX2 LONP1 LPIN2 LPXN LRCH4 LRP5 LRPPRC LRR1 LRRC1 LRRC14 LRRC24 LRRC41 LRRC58 LRRC59 LRRK1 LRRN4CL LRTOMT LRWD1 LSAMP LSM12 LSM14B LSM5 LTAP1 LTBP2 LTBR LUC7L2 LURAP1L LZTR1 LZTS2 M6PR MACF1 MAD2L1BP MAEA MAFG MAFK MAGI1 MAGI2 MAN1B1 MANF MAP1LC3B MAP1S MAP3K12 MAP4K1 MAP7D1 MAPK1 MAPK7 MAPRE2 MAT1A MAT2A MATN2 MAU2 MAZ MBD3L1 MBD6 MBP MBTD1 MCCC1 MCCC2 MCF2L2 MCM2 MCM7 MCOLN1 MCTP1 MCUR1 MDC1 MDH1 MDP1 MEA1 MED26 MED28 MED29 MEF2D MEFV MEIG1 MEIOB MEPCE METTL23 MFAP4 MFSD1 MFSD11 MGA MGAT2 MGMT MIA3 MICU1 MIDN MIEF1 MIEN1 MIPEP MIS18BP1 MITD1 MKLN1 MLST8 MMS19 MNT MOB1B MOK MON2 MPRIP MPV17L2 MPZ MPZL1 MRPL27 MRPL30 MRPL36 MRPL38 MRPL41 MRPL45 MRPL46 MRPL55 MRPS11 MRPS15 MRPS18B MRPS2 MRRF MSL1 MTCH1 MTCH2 MTDH MTERF2 MTERF3 MTHFR MTMR14 MTX1 MXD3 MYADM MYCBP MYL6 MYL6B MYLK MYO16 NAA50 NAB2 NAGA NAGLU NAGPA NAMPT NANP NAPA NARF NAV2 NAV3 NBL1 NCAM2 NCBP1 NCKAP1 NCOA6 NCR3LG1 NDE1 NDUFA6 NDUFA7 NDUFAF5 NDUFAF6 NDUFB1 NDUFB6 NDUFS6 NDUFV2 NEDD8 NEDD8-MDP1 NEK6 NEU1 NEURL2 NEURL4 NFATC2IP NFIA NFKBIA NFKBIB NFX1 NHLRC1 NIPBL NME1 NME1-NME2 NMNAT2 NOAZFP NOB1 NOL8 NOP10 NOP56 NPAT NPC1 NPC2 NPIPB15 NPLOC4 NPM1 NPTN NR1D1 NR1D2 NR2F6 NR3C2 NR4A1 NR4A3 NR6A1 NRAS NRBF2 NRF1 NRL NRTN NSMCE2 NSUN6 NT5C1A NTHL1 NTM NTMT1 NTPCR NUAK2 NUCB2 NUDCD3 NUDT1 NUDT19 NUP133 NUP188 NUP50 NUP62 NUPR1 NWD1 NXN NXPH4 NXT1 OAT OCEL1 OPA3 ORAI2 ORC1 ORMDL1 OSBPL8 OSER1 OSGEP OSGEPL1 OSTM1 OTUD3 P2RX1 P3H4 P4HB P4HTM PABPC1L PABPN1 PACS1 PAICS PAK1IP1 PARN PARP6 PARVB PATL1 PATL2 PAXBP1 PBXIP1 PCBP1 PCBP3 PCDHB1 PCED1A PCGF1 PCYOX1 PDCD6 PDCD6IP PDCL3 PDE4C PDE4D PDE8B PDP1 PDP2 PDPK1 PDPR PDZD7 PDZRN3 PELI3 PEPD PER1 PET117 PEX14 PFKFB2 PFKM PGM2L1 PGP PGPEP1 PHC1 PHC3 PHF1 PHF23 PHF3 PHTF2 PHYH PHYHD1 PIAS4 PICALM PIEZO1 PIK3CG PIK3IP1 PINX1 PIP4K2C PKM PKN2 PLA2G4C PLBD2 PLCE1 PLCG1 PLD3 PLD6 PLEC PLEK PLEKHA4 PLEKHG2 PLEKHM2 PLOD1 PLSCR1 PLXNA3 PMVK PNKP PNP PNPLA7 POFUT2 POGLUT1 POLA2 POLG2 POLH POLR1A POLR1B POLR1D POLR2A POLR2G POLR2J POLR3C POR PPARGC1A PPARGC1B PPAT PPFIA3 PPFIA4 PPFIBP1 PPFIBP2 PPHLN1 PPIL6 PPM1H PPP1CA PPP1R10 PPP1R12B PPP1R12C PPP1R14B PPP1R15A PPP1R27 PPP1R35 PPP1R37 PPP1R3B PPP1R3E PPP1R9A PPP2R3C PPP2R5C PPP2R5D PPP3R1 PPT1 PRCP PRDM10 PRDM11 PRDX5 PRELID1 PREPL PRKAG2 PRKAR2B PRKCE PRKCZ PRMT3 PRPF3 PRR13 PRR14 PRR3 PRR7 PRRC2C PRRT2 PSAP PSMA5 PSMC2 PSMD2 PSMG1 PTBP1 PTCH1 PTDSS1 PTDSS2 PTK7 PTMS PTOV1 PTP4A1 PTP4A3 PTPN23 PTPRN2 PTRH2 PUM2 PXYLP1 PYCR1 QKI RAB11FIP3 RAB24 RAB29 RAB35 RAB3A RAB3GAP2 RAB3IL1 RAB4B RAB5A RAB7A RABEP1 RABGAP1L RAD17 RAD23A RAD51B RAD9A RALA RALGPS1 RANBP10 RAPGEF6 RARA RASSF3 RAVER1 RBBP4 RBKS RBM14 RBM14-RBM4 RBM15B RBM18 RBM19 RBM34 RBMS1 RCCD1 RCHY1 RCN3 RCSD1 RDX RECK RECQL4 REV1 REXO1 RFC4 RGL1 RGS20 RGS5 RHBDD3 RIT1 RITA1 RLF RMI1 RNASEH2C RNASEK RNF114 RNF115 RNF130 RNF150 RNF166 RNF185 RNF187 RNF220 RNF44 RNFT2 RPL13A RPL19 RPL22L1 RPL23 RPL27 RPL36 RPL36A-HNRNPH2 RPL36AL RPN1 RPP25 RPP30 RPRD1B RPS11 RPS15 RPS19BP1 RPS20 RPS28 RPS6KA1 RPS6KA2 RPS8 RPS9 RPUSD4 RRAGB RRAGC RRP36 RSPO2 RSPRY1 RTN3 RUNDC1 RUNX1T1 RUVBL1 SACK1D SAE1 SAP25 SAT2 SBNO1 SBNO2 SCAMP2 SCAMP3 SCAMP4 SCARB2 SCARF2 SCD SCLY SCMH1 SCNN1A SDHA SDHC SEC11A SEC14L1 SEC23IP SEC24A SECISBP2 SENP3 SEPHS2 SERPINF1 SERTAD3 SFR1 SGMS1 SH2B3 SH3BP4 SHANK2 SHBG SHC2 SHMT2 SHPK SIGLEC1 SIGLEC15 SIL1 SIPA1L3 SIRAL1 SIRT1 SIRT2 SIRT4 SIRT7 SIVA1 SIX5 SKAP1 SKAP2 SLC10A3 SLC12A7 SLC12A9 SLC17A5 SLC19A2 SLC22A5 SLC25A13 SLC25A16 SLC25A21 SLC25A32 SLC25A36 SLC25A41 SLC25A46 SLC25A51 SLC27A4 SLC31A2 SLC33A1 SLC35A4 SLC35A5 SLC35F6 SLC35G6 SLC35H1 SLC36A1 SLC37A3 SLC38A1 SLC38A2 SLC38A7 SLC39A1 SLC3A2 SLC44A2 SLC44A4 SLC4A2 SLC61A1 SLC9A3 SLCO4A1 SLIT2 SLMAP SLX4IP SMARCC2 SMCR8 SMDT1 SMG6 SMIM7 SMOC2 SMS SMYD4 SMYD5 SNAI1 SNAPIN SNIP1 SNRPA SNRPC SNRPE SNRPF SNX12 SNX13 SNX3 SNX30 SNX5 SNX8 SNX9 SOCS2 SOX12 SP100 SPARCL1 SPATA20 SPG11 SPG7 SPHK2 SPIDR SPNS1 SPOCD1 SPON2 SPPL3 SPRED2 SPRY4 SPRYD4 SPTBN4 SQSTM1 SRA1 SREK1 SRRD SRRM1 SRRT SRSF2 SRSF3 SS18L1 SSBP4 SSPN SSR3 ST13 ST3GAL1 ST3GAL2 STAG1 STAG3 STARD10 STAT1 STAT4 STAT6 STIP1 STK3 STK32C STK36 STK4 STMN1 STT3A STT3B STX3 STX4 STX5 STX6 STX8 SUB1 SUGCT SUGP2 SULF1 SUMF1 SUN1 SUPT16H SUPV3L1 SWI5 SYNE1 SYNGAP1 SYNM SYNRG SYP SYTL3 TADA1 TAF10 TAF4B TAF6 TAF6L TAF9 TARBP2 TBC1D10B TBC1D13 TBC1D15 TBC1D17 TBC1D24 TBC1D5 TBC1D9B TBCA TBCD TBCEL TBXAS1 TCEA3 TCF7L1 TCOF1 TDG TDRD12 TDRP TECR TEN1 TEX10 TEX2 TFIP11 TGFBRAP1 TGS1 THADA THAP6 THAP7 THAP8 THBS3 THNSL1 THOC6 THRA THRAP3 THUMPD2 TIA1 TIGD6 TIMM13 TIMM22 TIMM8A TLE2 TLE6 TM9SF4 TMC6 TMC7 TMC8 TMED1 TMED10 TMEM116 TMEM126A TMEM126B TMEM131 TMEM132C TMEM134 TMEM140 TMEM17 TMEM183A TMEM253 TMEM39A TMEM51 TMEM60 TMEM68 TMEM79 TMEM98 TMPPE TMUB1 TNFRSF12A TNFSF9 TNK2 TNPO2 TNRC6B TNS1 TOB1 TOM1 TOM1L2 TOMM20 TOMM34 TOP3A TOPORS TOR3A TP53INP2 TPCN1 TPD52L2 TPMT TPP1 TPRA1 TPRG1L TRADD TRAPPC12 TRAPPC2L TRAPPC3 TRAPPC6A TRAPPC8 TRIB1 TRIB3 TRIM25 TRIM41 TRIM65 TRIO TRIP6 TRMT112 TRPC4AP TRPM4 TRPS1 TRUB2 TSC1 TSC2 TSC22D1 TSEN34 TSHZ2 TSLIG1 TSLIG2 TSPAN31 TSPAN5 TSTD2 TTC19 TTC31 TTL TTLL4 TUBB TXLNB TXNL4A U2AF2 U2SURP UBA52 UBA6 UBALD2 UBAP2 UBAP2L UBC UBE2B UBE2D3 UBE2L3 UBE2Q1 UBE2T UBE3B UBE3D UBE4B UBL4A UBN1 UBR5 UBTD1 UBXN1 UCP2 UGGT1 UIMC1 ULK3 UNC13D UNC45A UNG UNK UQCC2 UQCC3 UQCRH URM1 USE1 USP2 USP22 USP27X USP30 USP32 USP36 USP37 USP9X UTP18 UVRAG VAC14 VAMP2 VAT1 VEGFB VGF VILL VMP1 VPS11 VPS13C VPS16 VPS26A VPS33A VPS35 VPS37C VPS41 VPS4B VPS51 VPS53 VPS8 WBP1L WBP2 WDPCP WDR13 WDR19 WDR26 WDR37 WDR4 WDR41 WDR6 WDR62 WDR74 WDR81 WDR83 WFDC3 WHAMM WIZ WLS WNT5B WRAP73 WSB1 WWOX WWP2 XKR9 XPNPEP3 XRCC3 XXYLT1 XYLB YDJC YOD1 YPEL1 YTHDF1 YWHAE YWHAQ ZBED6 ZBTB10 ZBTB35 ZBTB37 ZBTB38 ZBTB4 ZBTB40 ZC3H11A ZC3H18 ZC3H4 ZCCHC14 ZCCHC24 ZCCHC3 ZCRB1 ZCWPW1 ZFAND3 ZFAND6 ZFP36 ZFP36L2 ZFP91 ZFPL1 ZFYVE21 ZFYVE26 ZKSCAN1 ZMPSTE24 ZMYM5 ZMYM6 ZNF106 ZNF184 ZNF200 ZNF219 ZNF248 ZNF263 ZNF292 ZNF317 ZNF318 ZNF322 ZNF354B ZNF358 ZNF367 ZNF385A ZNF48 ZNF503 ZNF507 ZNF512 ZNF524 ZNF541 ZNF558 ZNF57 ZNF581 ZNF598 ZNF653 ZNF667 ZNF669 ZNF696 ZNF697 ZNF7 ZNF706 ZNF74 ZNF77 ZNF771 ZNF774 ZNF778 ZNF785 ZNF84 ZNF865 ZNFX1 ZSCAN21 ZSWIM1 ZZZ3
